Paper: PMC10162847
Source: Rummagene, which extracts columns of genes from supplementary tables. Genes are given as human symbols even where the study used another organism, and not in the table's order.

Column: mmc1.docx-1-target
Genes (6): FADD GAPDH IL6 MLKL RIPK1 RIPK3
